Source: Rummagene, which extracts columns of genes from supplementary tables. Genes are given as human symbols even where the study used another organism, and not in the table's order.

Genes (19): RPS21 RPS16 RPS29 RPS15 RPS24 HTR1E RPS28 RPS26 RPS5 RPS18 RPS20 FAU RPS25 RPS17 PSMD1 RPS27 RPS19 RPS23 RPS13
Column: 12889_2020_9104_MOESM1_ESM.docx-0-Step; 12889_2020_9104_MOESM1_ESM.docx-3-Step
Caption: topic at each stage of screening for eligibility. The search was updated in August 20**1**  Additional file 1. Search strategies (Word document)

Genes (14): RPS20 RPS13 RPS17 PSMD1 RPS16 RPS27 RPS18 RPS25 RPS5 RPS26 RPS15 RPS19 RPS21 RPS24
Column: 12889_2020_9104_MOESM1_ESM.docx-1-Step
Caption: topic at each stage of screening for eligibility. The search was updated in August 20**1**  Additional file 1. Search strategies (Word document)

Paper: PMC7315474
